Paper: PMC3742753
Gene lists read by software from the paper's tables and supplementary files (Rummagene). Names were converted to human gene symbols, whatever the organism studied; row order is not kept.

Column: pone.0070649.s002.docx-0-5_gene_HGNC_symbol
Caption: Only fusion genes known from sarcomas were included in the data analysis (**Table S1**)  Fusion genes known from sarcomas. (DOCX)  Click here for additional data file
Genes (15): COL1A1, PAX3, TFG, PAX7, SS18L1, ETV6, CIC, TCF12, SS18, EPC1, FUS, TAF15, JAZF1, ASPSCR1, EWSR1

Column: pone.0070649.s002.docx-0-5_gene_Ensembl
Caption: Only fusion genes known from sarcomas were included in the data analysis (**Table S1**)  Fusion genes known from sarcomas. (DOCX)  Click here for additional data file
Genes (14): PAX7, SS18, ASPSCR1, TCF12, ETV6, JAZF1, EWSR1, SS18L1, FUS, EPC1, COL1A1, PAX3, CIC, TFG

Column: pone.0070649.s002.docx-0-3_gene_HGNC_symbol
Caption: Only fusion genes known from sarcomas were included in the data analysis (**Table S1**)  Fusion genes known from sarcomas. (DOCX)  Click here for additional data file
Genes (28): FLI1, DUX4, FEV, SSX1, ETV1, SUZ12, ATF1, WT1, DDIT3, FOXO1, SSX2, ETV4, PDGFB, CREB3L1, PHF1, CREB1, SSX4, TEC, ERG, PATZ1, SP3, NCOA2, FOXO4, NTRK3, NCOA1, TFE3, NR4A3, CREB3L2

Column: pone.0070649.s002.docx-0-3_gene_Ensembl
Caption: Only fusion genes known from sarcomas were included in the data analysis (**Table S1**)  Fusion genes known from sarcomas. (DOCX)  Click here for additional data file
Genes (26): NR4A3, NTRK3, FOXO4, FEV, NCOA2, CREB3L2, TEC, SSX1, NCOA1, CREB1, CREB3L1, ETV4, PDGFB, PATZ1, PHF1, SSX7, ERG, ETV1, FLI1, TFE3, DDIT3, SP3, SUZ12, WT1, FOXO1, ATF1
